Paper: PMC5591311
Source: Rummagene, which extracts columns of genes from supplementary tables. Genes are given as human symbols even where the study used another organism, and not in the table's order.

Column: 41598_2017_11643_MOESM2_ESM.xlsx-Supplementary_table_S1-Unnamed_3
Caption: (see legend) are based on the z-scored LFQ data (log2) reported in Supplementary Table **S1**  Supplementary Table
Genes (2381): PGM3, PKM, GNAZ, PLA2G4A, DCTN5, FCER1G, NDUFA7, PPIA, CPOX, PLCB4, DPYSL2, DNAJB11, PAFAH1B2, GAPVD1, TP53RK, DDI2, RRBP1, GNAI1, PTPN23, LGALSL, PRKACB, TSPAN14, VPS13A, SGTA, MYCT1, TRADD, MPRIP, LPGAT1, PSMC5, DYNLL2, SRPRB, BLVRB, IGF2BP2, GP1BA, LGALS8, VDAC2, EXOC3, NSF, CLASP1, SCAMP3, SCARF1, HNRNPD, SNX4, CD9, FASTKD5, AHSA1, TRNT1, PSMD9, ERBIN, BCL2L1, ABLIM1, RAB11FIP3, STX4, PSMA6, KARS1, TSG101, OXR1, HSP90B1, FES, ALG11, MRI1, BCAS3, TWF2, PSMD11, NPEPPS, VIPAS39, FAM3C, TAP1, CHMP4A, CCT2, GNB4, TPP2, LYPLA1, COMMD9, PFDN6, ACAP2, PCK2, YWHAE, TUFM, ELMO1, UBAP2L, SMYD3, GLB1, NAPA, TXNDC5, TUBA4A, ITPR2, SCYL2, TMEM63A, TTR, ORAI1, TMEM167A, RAB3C, EEF2, GPX7, OTULIN, TTC9C, UCHL5, NID2, CDKN2D, ARHGEF5, BROX, NAXD, RTN1, COPE, NBAS, PTPN12, CAPN1, MAN2C1, TMED8, IKBKG, FERMT3, DDX19A, PLPBP, AIMP1, ST6GAL1, PRXL2B, PSMC3, STIM1, TMED7, OAS3, YWHAG, AKAP19, SH3GLB1, SERPINH1, UACA, SEC16A, AP2B1, LAP3, EMD, VPS13C, CDS2, SRI, LDHB, NT5C2, YWHAH, GSTP1, CAPZA2, UBE3C, STK10, GSPT1, AFAP1, TM9SF3, PIK3R4, GNL1, PSMD8, RALA, LRRFIP1, NAP1L4, NQO2, BANF1, KATNAL2, GOLGA5, MYO1G, HADHA, NDUFA5, MTMR2, OSBPL3, USP8, CTPS1, RRAS, PLCB2, CDC37, EIF2B4, F8A1, GBP4, VPS41, PSMF1, DAG1, SPART, TNPO3, SYNE1, SUSD1, MAPKAP1, CARMIL1, WARS1, ARHGAP6, RENBP, COPG1, GUK1, LHFPL2, TIPE2, WDR13, DNAJA2, PSMB5, TOR2A, CCDC9B, MFN2, ATG5, ANXA11, STX12, FAH, MINDY1, TLN1, BPNT1, SVIL, SLK, TAP2, CASP3, PRRC1, AIMP2, LY6G6F, PGK1, KIAA0513, TRAP1, ANXA3, PPP1CA, CCDC47, FGG, PDIA3, CYC1, TARDBP, PGD, IQGAP2, ITGB5, CAPZA1, SEC23IP, PDGFD, PDXDC1, OPLAH, PRPS2, STRN4, TOR4A, ACTG1, TMED10, PTK2, SHC1, ME2, TMEM263, CFH, TBC1D17, PTBP1, RCN2, IDE, ERLEC1, PSMC1, MON2, EEF1B2, CCDC6, CBR1, NDUFA8, TIMM9, SEC22B, UXS1, APOB, TBC1D9B, STOML2, MAPK3, TTC27, TYMP, ACAA2, GDI1, RABEP2, FRYL, EFNB1, PRKAR1B, ALDH6A1, HYCC1, MRPL12, PLXDC2, SKIC8, AGPS, PIP4P1, CAVIN2, TTC1, GLA, LAMTOR1, ATP5F1A, PRKD2, SH3BGRL2, GRN, FAM114A2, DOCK10, STAT6, COPS8, RPS12, ERP44, ARMC1, SHPK, SMAP1, CLIC4, AGT, C19orf33, CCS, RAB35, CUTA, DNM3, DLST, RDH13, VAPA, ARHGEF6, TBC1D22A, JAM3, MAPK1, ME1, RAP1GAP2, RGS6, PECAM1, ACAD8, ASAP2, PSMB1, SLC9A9, VWF, APOA2, EIF2B1, LRMDA, RPN2, CCT3, SNX6, NMT1, SHMT2, NCK2, GBA2, WASHC5, PDE5A, PTPRJ, ARPC1A, CCT7, DHCR7, LSM2, NT5C, PSME2, FOCAD, KPNA3, PPP6R1, GNG11, ABCD3, TXNDC17, FKBP5, NRDC, ABI1, COX6C, VPS51, ARMH3, CHORDC1, PLXNB3, XRN1, CISD2, UBXN6, TEC, GPS1, GSTZ1, MTX1, MAP4, GAS2L1, CHP1, GOSR2, C7orf25, DYM, COPS7A, NDUFS4, KPNA1, IDH2, TST, BZW1, PTGES2, CRBN, PRMT1, ATP5F1C, C1S, PSMD3, PRKCB, MINK1, SNX1, RNPEP, MESD, ATP6V0A2, ACSL4, GMFG, HINT1, SLC25A20, GNAQ, PSMA2, RAB13, SNAPIN, MTHFD1, C17orf75, MAN2A1, C2CD2L, PCCA, CSK, EXOC2, SACM1L, LRRC32, GRIPAP1, BSDC1, GMPPA, ARSA, EIF6, STK4, IL18, SEC24D, PPP1R18, PLEKHO1, RAB3GAP2, ACSF3, VPS33A, ISYNA1, TTC7B, SSR3, ACO1, SSBP1, MYO18A, SZRD1, APRT, BCAP29, ABHD5, GTPBP1, TTC38, WASHC4, CPNE3, HPCAL1, CTSC, TRIM56, UBE4B, TRIM58, CD151, TRAPPC6B, DNM2, CYP20A1, CLEC1B, CBL, ECM1, LAMTOR3, KPNA6, ETHE1, RASA3, SNX12, DTYMK, EIF3L, ADCY6, PELO, MTAP, HMGCL, ACTB, PRDX5, ANXA1, PPIP5K2, FYB1, ACAD9, MAP1S, GLRX, ASRGL1, ANXA4, TJAP1, GGCT, CAST, FGA, NIT1, EIF2S1, VTN, ARCN1, NFX1, ABCC4, RABL3, WDFY1, CYFIP1, FLOT1, RABGGTB, PLOD3, ARL15, SEPTIN11, SUCLA2, AGK, EXOC5, UBA5, ITPRID2, VDAC1, ARHGDIB, CCDC88A, PCBP2, PPCS, STT3B, GOPC, GC, TBCA, TPD52, NEK9, VPS53, XIRP2, ATE1, SAMM50, HPS1, ACOX1, PSTPIP2, TUBGCP3, RCN1, HIKESHI, RABGAP1, GXYLT1, VEGFC, IRAG2, PDHA1, SERPINF1, MDH2, GBF1, ROCK1, PLEKHF2, CUL4A, IDH3A, AP1G2, GID8, ECHS1, PON2, APAF1, HGS, UNC45A, SNX9, WDR11, TGOLN2, TKT, HSDL1, DHRS7, MAVS, AP1M1, ABTB3, IRF3, RTCB, RAB8A, PSMC2, PRDX4, DGKA, GNG10, LMNA, APOBEC3G, ST3GAL6, RAB4B, AFG3L2, NDUFA13, EXOC6B, MAPRE1, GORASP2, STRN, DAB2, L3HYPDH, PEX14, GLRX3, EXOC1, FSCN1, BABAM2, CHID1, PURA, TOMM34, BLMH, GALT, RAE1, ASMTL, MTSS1, TPD52L2, GGH, VPS26A, TM9SF4, HAGH, FKBP15, NMI, ZC3H7A, RNF213, CDK2, CARD19, PTPN1, TPI1, UQCRC1, PRKAR1A, STK24, RAN, PPP2R5E, SLFN14, PI4KA, XPOT, ATP2A3, CTPS2, MAP4K2, MAPKAPK2, AMBP, SEMA4D, SDHB, IST1, UFM1, ATP11B, EGF, ARL1, ARF1, TSNAX, DDX3X, CYFIP2, SKP1, PPM1A, ADPGK, HNRNPK, SEC14L5, QDPR, CDK5RAP3, TNS1, ATP6V1G1, MAGT1, PHKB, SNX17, ENO1, TOMM70, ARHGAP17, EIF4A2, GNB5, RAD23B, IMMT, BAG5, SBDS, NUBP2, XPNPEP1, CYCS, CEP131, DCTN3, ARPC1B, USP24, OSTF1, ABHD16A, KPNB1, RAB4A, PPIB, ADD1, SMAP2, SPRYD7, PLS3, EIF4G2, SEC31A, STXBP5, PPA1, NGLY1, NUTF2, LAT, SLC35D3, FERMT2, PITPNM2, TBC1D5, SCFD2, GP9, ANKRD13A, ACTL6A, PSMG1, PSMC4, PCYOX1L, FKBP2, MCCC2, YKT6, PGLYRP2, TFAM, TACC1, IKBKB, S100A4, M6PR, SEC24B, COG3, ATP6V0D1, WAS, RAB6B, MICALL2, MGMT, MYDGF, RAB31, ANKMY2, RIN3, FAM107B, MVP, PNP, WNK1, ULK3, KYAT3, ARL6IP5, ATL1, PDE3A, GDAP1, NNT, EIF3K, CD36, SNAP29, EIF2B3, TUBB8, TUBA8, RAB10, GALM, LRRC57, ARHGDIA, TSPAN32, AHCY, CPNE1, VPS50, EIF3E, VPS35L, EML4, PSMD14, HACL2, LRCH4, TSC22D3, MYH14, TMOD3, MSRA, EIF4G3, SNAP23, IDI1, ERLIN2, IRAK4, CNPY3, CAB39, ABI2, ATP6V1C1, RNASET2, PTPRA, PLAA, MICAL1, PRNP, MTURN, LAMC1, MPST, PFKL, RABL6, ARPC5, IGBP1, ARF6, IDH1, SMTN, PSMB7, PKN1, AP1S2, ADSS2, PSAP, SAV1, EIF3F, CIRBP, CMPK1, CRELD1, LRPPRC, MCTS1, TIMM44, PLEKHO2, ALDH1A1, GRHPR, AP4B1, RDX, PRDX2, DMD, ITGA5, ANK1, MGLL, GLO1, BTK, UBE2V1, MAT2B, ANXA7, USP47, CXCL5, OCRL, ATP5PB, EHD4, AGPAT1, SORT1, PRRC2A, FGD3, GNB1, EIF5, PSMD12, GOLGB1, ALAD, UBE2M, GMIP, CCN2, EPRS1, DDX6, TXNDC12, NECAP2, NEK7, TARS1, BLVRA, MTMR14, PARD3, CPPED1, TWF1, GAMT, PRDX6, ESYT2, GLG1, MARK2, TRIOBP, DYNLT3, PPP1R3D, CDC42SE2, PSMD2, MADD, ATP5IF1, SELENOF, PPP2R5A, NDUFV2, ATP5PD, RTN2, RMDN3, PTGS1, APOA4, PEBP1, COMMD5, PSMB6, ADK, DRG2, G3BP1, IRAG1, HSP90AA1, NAPRT, DGKG, ITIH3, IPO9, INPP5D, NSDHL, RABEP1, PAAF1, DENR, ARPC2, MIX23, RP2, SEPTIN5, LETM1, TDRP, PRTFDC1, FGD4, DCP1A, P2RX1, SPTB, ANXA5, PIK3R6, TRAPPC8, PPIH, ARHGAP18, PIK3R1, CLTC, GSTK1, NAXE, PRKCA, HBS1L, PDCD10, GET4, PMVK, WASF3, LRCH1, FYCO1, GNAI2, CHMP6, SCCPDH, CHMP2A, KTN1, RMDN1, TRIP10, PF4, VCL, SLA2, AP4M1, S100A6, ANO6, ACOT7, HNRNPA2B1, PSMA5, TMEM40, VAMP8, SERBP1, LYPLA2, RHOA, GTPBP2, VPS52, ADH5, CSNK2A2, CALU, PGM2L1, GMPS, WDR26, DUSP3, COX6B1, STX18, GNA13, NT5DC1, ARL6IP1, ACAA1, PDCD5, DBN1, RAB18, SLC35A4, NAGK, SYNJ2BP, FAM162A, AP3S1, FHOD1, SUMO2, CTBP1, RNF170, CRACD, UBAP1, ITIH4, ALOX12, GOT2, BCAT1, PPME1, PSMC6, TBCEL, F5, BCR, TAOK3, REPS2, TESC, LPP, MPI, PTPA, PTTG1IP, TCP1, APEH, ATXN10, ANGPT1, TBC1D24, UQCRB, PPID, PNKD, ABRAXAS2, USP5, L2HGDH, C3, TNPO2, GCNT1, HS1BP3, AP1G1, SEPTIN6, MYL9, F12, CTSA, EIF3D, ATP6V1A, PDPK1, SH3BP5L, ELOB, TRIM21, TM9SF2, ANO10, USP7, DAP, RAB30, ARHGEF1, RALGAPB, NDUFS1, UFD1, ZC3HAV1, ECI2, MANF, TFPI, C1orf198, PHKA2, DNAJC7, DCTD, SCPEP1, RFLNB, PLOD1, FER, LCP2, PDGFB, ALDH4A1, AIP, F2RL3, BAX, VPS35, PSMA4, TK2, HTATIP2, UQCRC2, EFEMP1, UBE2O, IARS1, SNX3, DPM1, AUP1, CIAPIN1, PPP1CB, MAGED2, AP3B1, ADSL, TUBB, MAP2K3, WDR37, TBC1D10B, GLTP, PITPNB, AP3D1, CFB, EHD1, SPHK1, F11R, FLNC, EIF4B, AARS1, ACADSB, CCNY, VPS29, ACACA, EFHD2, GYS1, ACSL3, REEP5, EIF3M, COTL1, ICAM2, UFC1, DAZAP1, CCL5, NAA50, ATP5F1B, A1BG, UBE2K, PRKAA1, CHMP3, ACTR1B, RALB, CAP1, RGS18, ANXA6, PSMA7, NAMPT, MBP, ELOC, MMS19, COX5A, SCAMP2, TXNL1, RAB32, CCT6A, SMS, PITRM1, TAPBP, AGFG1, APLP2, FUT8, BORCS6, TMSB4X, EPHX2, NSFL1C, MLEC, ERP29, DEPDC1, F13A1, PDCD6, AKR1A1, RHEB, RILP, CTSD, DDAH2, ESYT1, ACTR3, LRRC47, MYLK, SAMD14, ADAMDEC1, LRRC59, PRPS1, GATD3, CRELD2, ACLY, VPS26B, CCT4, MTX2, DYNLL1, UBE2V2, NDUFA6, ELOVL7, ACTN4, MAP1A, PSMB2, PLEC, RHOC, BPGM, PLEK, ERC1, PSME1, FH, SCAMP1, GMDS, STAMBP, ARL8A, STX11, ARF4, COPS3, NDUFV1, APOBEC3C, UFL1, CELF2, ETFA, WDR44, ABHD14B, FKBP4, GCSAML, DNAJB1, BSG, ASCC3, ADAM10, OGT, UQCR10, TGFB1I1, HSPA9, RPLP2, PRKAG1, NUDC, CHMP2B, TGFBRAP1, HADHB, RO60, DYRK1A, PFDN2, FABP5, ACP2, DHX29, EFR3A, AP2A2, SNTB1, KATNB1, CYRIB, ECH1, MAOB, PACSIN2, CHMP1A, LOXL3, PGM2, SIRT5, HSD17B8, SDF2, APOE, FLOT2, AHSG, PDIA4, LSM5, LIMD2, STAM2, EIF2B2, YWHAB, YWHAZ, APPL2, CLTB, HK1, RAC2, NAPG, S100A9, C2CD5, SEC23A, PNPLA6, NARS1, RASGRP2, EIF3A, DDOST, HYPK, PYGB, BCL2L13, ACTN1, IMPDH2, BKGD, TTLL12, PEF1, TARS3, CASS4, COX6A1, RNH1, PMM2, GATD1, TBCB, ARPC3, COPS7B, TBC1D13, CLIP1, PAICS, EXOC8, SLC25A6, TSC22D4, TFG, BID, PIP4K2A, MLKL, PAPSS2, SERPINA1, PRKAR2B, ITPR1, PACS1, PABPC1, SERPINB9, PPP3CA, UPF1, SIRT2, TMCC2, TANGO2, PF4V1, DAPP1, ARHGAP45, EOGT, GK2, EVI5L, EPS15, HTRA2, RAB37, GNG5, HDHD2, VPS11, NAA15, ZW10, KCMF1, SERPING1, TXNL4B, NLRX1, UBE2J1, ILK, EIF2A, GIPC3, HARS1, CTSW, HSPE1, NIF3L1, S100A8, ASAP1, OSBP, CAND1, DCAKD, LONP1, CARS1, ECHDC1, UBXN4, TPT1, LMAN2, GLOD4, RAB14, RALGAPA1, EXOC3L4, PSMD4, GAN, B2M, ZC3HAV1L, LACTB2, C9, SYAP1, LMAN1, ATP8A1, ALDOC, FAM91A1, LANCL1, APOBR, ATP2C1, RAP1A, PPBP, PFKM, KANK2, PCCB, TLN2, PPP1CC, FHL1, APP, NADSYN1, SEC11A, DENND2C, LYST, USP4, HEXA, TAB2, XPO7, CZIB, VARS1, ZMPSTE24, ATOX1, APOC1, ACVR1, BIRC6, EHBP1, GP5, ARHGEF2, EDC4, ARFGAP2, TF, NECTIN2, PSMG2, LCMT1, BNIP2, COMT, PCNP, DIAPH1, TSN, COX7A2, RAB11B, GLIPR2, CERT1, TMX1, MTDH, PFDN1, PIP5K1C, PEAR1, PGLS, EPB41L3, RWDD4, ROCK2, NCKAP1, VAC14, AASDHPPT, CMTM6, HPX, PGAM1, SH3BGRL, UBASH3B, RHOF, PTMS, CASP2, VPS37A, RHOG, LAMP1, PCMT1, PDE2A, PIK3CG, COX4I1, HADH, LARS1, PPP3CB, SQSTM1, STRAP, EIF2AK2, KPNA4, ARAP1, CAPNS1, GIPC1, CHUK, SERPINB6, PCYT2, FNTA, SLC25A5, GIGYF2, NID1, MTOR, DOK1, AKT1, SYTL4, RDH14, PEPD, UBL4A, PTK2B, CD84, CLPB, RTCA, RSU1, FARSB, USP15, SERPINE1, ATG3, ARFIP1, FGFR1OP2, BCAP31, TUBB4B, MT-CO2, UBP1, ARAF, YOD1, DNAJB6, HIBCH, AP3M1, DUSP23, CYTH2, CCT8, ITPA, CCDC91, DCTN4, TNFAIP8, PPP2R1A, SPCS2, FNTB, PPP1R21, HEBP1, PTPRC, VIL1, MAPK14, CUL4B, STK39, GSTM1, APMAP, PRKCQ, PSMD13, ACAT1, TOR1AIP2, CORO1B, CCND3, MYO1C, MDH1, PIP4P2, PTPN18, PPIF, RAB38, MTSS2, TMX3, RIPOR3, DOK2, ISOC1, ITGA2B, GMPR2, EEF1D, CSDE1, CASP4, CDIPT, SESTD1, NEXN, SNX2, DPYD, CCT5, SLC3A2, STXBP3, ANKS1A, ACSL5, HSPA5, MOB3C, PLXNA4, SEC24C, CC2D1A, SHMT1, OXCT1, NDUFS8, GALNT2, RABGGTA, PDHB, AIDA, PEA15, ARMC6, SULT1A1, DPP7, DNAJA1, SYNCRIP, AMPD2, PPM1F, ASPH, BANK1, GDI2, CAPZB, EEF1G, HTT, NAGA, ATP2A2, PGAM5, EML2, RAB5A, PPP1R7, PPP6R3, PDP1, SELP, SLC25A1, EPB41, CARD6, BRCC3, GLCE, LCP1, LAMA4, NUDT5, FAM177A1, COPG2, AKR7A2, LRRC9, MTMR6, ITPKB, DSTN, GATM, HEBP2, ECE1, CLU, CRTAP, CUL2, FNBP1L, ERO1B, MAPKAPK3, TRPC6, AK3, STXBP1, RIT1, ALDOA, FDPS, TXN, CDV3, GPI, HYOU1, HLA-A, GALK1, HEXB, BICD2, P4HB, RAB3GAP1, NRGN, VTI1B, PRPSAP2, STEAP3, PSMD6, ERLIN1, NDUFS6, PARVG, GFUS, CCDC43, NCKAP1L, CA2, SLIRP, RCHY1, PRPSAP1, ACADS, NIT2, PREP, APOH, PCBP1, TIMM50, NAE1, MROH1, GNPAT, DCTN2, MICU1, UBE4A, EMILIN1, STX7, ARMC10, GGA3, RTN3, SLC25A24, VTA1, NACA, STT3A, EXOC7, LIMD1, FLAD1, DOCK5, GANAB, COPB2, UBR1, ACTR10, RARRES2, PFN1, EIF1AX, TPM4, HERC4, ATP6V1D, PITHD1, DHRS7B, SKIC2, INPP4B, NDUFS2, DIPK2A, RAPGEF2, MTFR1L, OLA1, IGFALS, NAA10, ARMC8, CD99, RBM3, METAP1, HSD17B11, PSMD5, LANCL3, VWA5A, LRRC40, ITGAV, CBX3, ACOT13, EIF4G1, GNB2, SRPRA, TBC1D23, CD5L, DBT, RAB39A, MAP2K4, SLAIN2, CCDC22, RALBP1, VASP, ZYX, APPL1, SOD2, LGALS1, MTPN, MAN2B1, KNG1, PARVB, RNF11, VPS45, UGP2, DCXR, AAMDC, CEP170, PSMB8, MYCBP, HBD, PHKG2, SEC61G, DERA, ARMCX3, C5, FHL2, RPLP1, PSMA3, STK3, GART, RPIA, PPP6R2, EHBP1L1, RGS19, LAMTOR2, IDH3B, FAM120A, SKAP2, MEAK7, TRIM25, METAP2, STAT5A, FASN, CHMP4B, PLCG2, LDHA, AKT2, PYGL, CALCOCO1, MFF, UMPS, PFKP, TNIK, GPD2, ATG9A, WASF1, VAV3, EML3, TEX264, GCLM, FHL3, SQOR, PPP1R14A, MSN, TMEM33, SRC, VAMP7, C1orf116, GUCY1A1, HSPB1, ASL, TRAFD1, ADD3, SH3GL1, ARPP19, RBX1, COX5B, C8orf82, SPECC1, NCKIPSD, PITPNC1, PANK4, SNX5, PAFAH1B1, IL6ST, CRYZ, ACOT8, STIP1, FAM234A, ZFPL1, PLCB3, CHCHD3, CAMK1, MVD, FHIP2A, PDIA5, ADO, DENND3, ENO2, MICU2, MAP2K1, NUCB1, NAT1, GFOD1, GOLGA3, TPP1, VPS4B, AIFM1, JCHAIN, RIPK1, GYG1, SEC61A1, COPS2, CNST, PTPN11, SFXN3, TBK1, DNAJC3, TMX4, GRK2, ATP5PF, RNF31, CLIP2, SIDT1, RBCK1, CLTA, HOOK3, HSPA1A, CLIC1, UBA7, AK2, SPARC, HRG, MTHFR, TUBA1C, LAMTOR5, MAP3K5, PICALM, MTMR12, C19orf25, MYO5A, CP, REPS1, ARHGAP1, DUT, PIN1, SDF2L1, SND1, GMPPB, KLC1, GOLPH3, GSTT1, TRIM4, CRYL1, STK38, PRMT5, ALG5, SH3GLB2, FYN, CDC50A, TIMCC, HNRNPH3, IARS2, RANBP1, TUBB1, LPCAT3, ADISSP, NFKB1, ARHGAP10, SLC25A11, UBE2Z, CNPY2, SCRN1, TACC3, GMPR, NAP1L1, ATP6V1B2, SERPINE2, RAB1A, ACSS1, ATG4B, RASA1, GSTM3, SPR, TMED5, SFXN1, TIPRL, GRAP2, CNDP2, NDUFB7, GPSM3, PPP2CB, XYLT2, VPS16, PGM1, TC2N, PROS1, DMTN, CNN2, ARL8B, PTGES3, GAPDH, NPLOC4, ACSF2, COG8, CYB5R1, ARRB1, HINT2, CC2D1B, HDGF, PPP2R2A, GSAP, AHCYL1, CNOT1, TNPO1, VPS25, GALK2, YARS1, UTRN, HEATR5B, ACAT2, AFTPH, EIF2S2, PGP, CNP, ITGB1, FADD, PIP4K2B, FN3KRP, UGDH, TMED2, INPP5A, CORO1A, RHOT2, HIBADH, THBS1, PSMD10, PLGRKT, NRBP1, ZZEF1, OTUB1, EIF4A1, DLD, PDLIM1, DDRGK1, STAM, ARFGEF2, FAF2, CHMP1B, EIPR1, VMA21, GUCY1B1, CA1, VBP1, HBB, THEM6, ATP6V1E1, EIF3I, TAB1, PDAP1, HSP90AB1, VPS37B, FKBP8, A2M, UBA1, CCDC93, PDCD6IP, GGA1, ACADM, INPPL1, STUB1, GET3, CYB5R3, SCP2, CALD1, ABRACL, GPX4, OGDH, CD40, PAPSS1, SRM, RNASEL, SSH3, NDUFS3, ERAP1, FLNA, DGLUCY, LXN, MEMO1, USO1, IFIT5, BAD, CTTN, SNCA, ARF5, CPT1A, FSTL1, SAMD9, GSTM2, LRCH3, TUBGCP4, DNPEP, ELAVL1, IPO11, PXK, ITGB3, ATXN2L, CDC42BPB, GOLGA2, SRGN, ATG7, UBA3, SKIC3, SUCLG2, HDHD3, OPHN1, ARHGAP21, RGCC, ENPP4, FBXO7, TXNDC9, IMPA1, APOC3, CSE1L, RTN4, NDUFB4, XPO4, RDH11, INF2, TIMM13, UNC13D, PCSK6, IPO5, TMED9, DEF6, ACBD3, DOCK11, PHB2, VAV1, CALR, PDK1, NME1, EMC2, DNAJC13, UQCRH, RPS6KA3, LYPLAL1, NBEAL2, RICTOR, AGAP2, PARP9, EEA1, CS, PSMB3, ETFB, DYNC1LI1, TMED4, FN3K, ALDH9A1, CDC42, NDUFA10, CAPN7, TRAPPC3, EZR, MPP1, MYH9, ACSL1, SNF8, HNRNPA3, G6PD, COPS5, PLA2G12A, GRK6, DAAM1, PIP4K2C, RPS6KA1, PLIN3, GSTO1, AP2S1, CHKB, GSK3B, OSBPL8, DOCK8, DNM1, NMNAT3, GNS, ADPRH, VPS4A, VAPB, SERPINB1, EMC8, PSMB4, AGTRAP, OSBPL2, CASP9, PSMB9, CAD, PTPN7, PAWR, GOSR1, JAK3, DENND4C, FARSA, NDUFA9, USP14, SOS1, CPT2, CRYZL1, CFL2, OPTN, RAB8B, HPRT1, PPM1B, RIMOC1, CA13, DENND4A, HSPA6, HNRNPF, PSMA1, CACYBP, TREML1, ACOT9, MAP4K5, INPP5K, EIF3B, FKBP3, TOR1A, COPS6, ETF1, GSR, MTM1, AHCYL2, TALDO1, CUL5, DCPH1, TMEM87B, USP9X, MYO9B, AKR1B1, ACO2, ABCF1, CORO1C, UROD, RAP2B, PAIP1, BCKDK, TSTD1, DCUN1D1, GAK, SCRN3, CLASP2, ALG2, ANKRD28, PHAF1, RAP1B, AK1, ENDOD1, STON2, NHERF1, COASY, PRUNE1, EHHADH, HSPA8, HPSE, OPA1, COPS4, MOGS, RABGEF1, YES1, HSPH1, RAB2A, PPP1R3E, YWHAQ, PANX1, GRK5, INPP1, SNX30, LRRC8D, JAGN1, ACTR1A, ARHGEF12, IPO7, ITGA2, OGA, CERS2, C1QBP, TBCE, GSDMD, GNAI3, HABP2, ABHD11, TOLLIP, PDE12, PSMD7, UBR4, FMN1, RTRAF, DYNC1I2, SPAG9, NUDCD1, ALG1, NIPSNAP2, DDB1, VPS33B, IGF2BP3, SERPINC1, PGRMC2, SOD1, ARL3, BIN2, ARHGAP4, GRB2, OXSR1, KGD4, EIF4E, RAB6A, F2, PREB, LSS, SEC13, PTP4A2, ABHD10, MINDY2, ARFGEF1, ATAD3A, UBE2L3, GPX1, PKHD1L1, STAT1, PFDN5, COLEC11, PPP5C, NDUFS5, TRAPPC9, STAT5B, OVCA2, ATP5F1D, DYNC1H1, ATP5PO, ITCH, COPA, SURF4, TJP2, SLC25A3, PRKCD, PSMB10, PDLIM5, RAB27B, VDAC3, GP6, EPN1, GABARAPL2, KIF5B, TTYH3, TRAPPC13, NHLRC2, GORASP1, ARHGAP5, MYH10, BRK1, DLGAP4, MOB2, CRTC2, LACTB, HSD17B4, RUVBL2, GBE1, EPM2AIP1, PDIA6, DECR1, HSD17B10, PTGR1, WIPF1, CKAP5, WASF2, PARK7, TRIM40, HDAC6, TTN, UBXN1, EMC1, GOT1, RINL, DUSP22, RAB5B, ABHD4, COXFA4, HECTD3, RUVBL1, CAPN2, ALDH16A1, FGB, ACSS2, ENOPH1, PPP6C, TBCD, PFDN4, PPP1R14B, SPTBN1, SH3PXD2A, RPE, PFAS, TSPAN9, SYK, LANCL2, GRB10, LASP1, SPCS3, APOOL, RBPMS2, SEPTIN9, ESD, DPP9, CFL1, PLG, NIBAN1, ITIH2, AP2A1, ACTR2, TRAPPC10, AP1S1, ABCB6, ACP1, ARHGEF7, VSIR, SLC27A4, TAOK1, LSM3, ATP13A1, MPL, CD109, RELA, CD47, VPS28, PPAT, JAK2, IVD, FN1, COPZ1, VPS36, PURB, NDUFA12, PMPCA, CIAO1, BABAM1, CARHSP1, KSR1, MYCBP2, CRKL, TPST2, TRAPPC5, TFCP2, MMRN1, BOLA2, RAB5C, DOCK7, EXOC3L2, TBC1D15, HP, CUL1, RAB7A, PBDC1, CRAT, TRAPPC11, CD226, TGFB1, MCU, CD59, SAR1A, HIF1AN, XPO1, APOA1, CSRP1, TMT1A, TIMP1, AP2M1, SMIM1, GP1BB, MAP2K2, CLEC11A, PSME4, TRAPPC4, PA2G4, DOK3, DARS1, SDHA, NANS, DARS2, ZFAND2B, RIC8A, HSD17B12, GPD1L, RARS1, RGS10, HECTD4, AGL, TKFC, SHOC2, HSPD1, VAT1, INPP5B, RELCH, PYM1, CEP41, ENSA, ANKFY1, LSM1, PAK2, ATP6V0A1, TRAPPC12, BAG6, LYZ, DDX1, FIS1, PPP1R9B, ABCC1, PRKAR2A, GMFB, VIM, CASP6, SLC9A1, SSR4, SEC24A, SUGT1, ADRM1, PDGFA, CBFB, NDUFA2, EIF3G, PHB1, PAFAH1B3, CTSB, LGMN, EXOC4, LTA4H, GIT1, EIF5B, ZFAND1, DPP3, ACADVL, TPMT, ARHGAP15, KIF13B, CAT, PPIL1, IFI35, VPS18, FAF1, PRDX3, GCN1, WDR77, RILPL2, PTRHD1, PRKCSH, RAB21, TRAF6, SCFD1, DNAJC10, WDR1, HLA-E, COPB1, PLXNB2, GSK3A, CD2AP, DNAJB2, CDK5, LZIC, HDLBP, FAM89B, CTDSPL, CUL3, VCP, HCLS1, LDLRAP1, LIMK1, CAMK2D, UGGT1, HSPA4, UBA6, STOM, STMN1, EHD3, CANX, PRKG1, HEATR5A, CPNE2, TIMP3, NUDT2, MYL6B, ITSN2, PRDX1, EIF4H, MOSPD2, P3H1, GCA, SH3BGRL3, HGD, BAG2, SUMF2, TAGLN2, FRMD4B, RAB33A, SUCLG1, TSPAN15, VCPIP1, MAN2A2, SERPINA3, ESAM, SORD, METTL26, ITGA6, LTBP1, ABCE1, HUWE1, RPN1, DMAC2L, NDUFB10, PTPN6, COG4, PPA2, BZW2
